Paper: PMC13763959
Gene lists read by software from the paper's tables and supplementary files (Rummagene). Names were converted to human gene symbols, whatever the organism studied; row order is not kept.

Column: v1.xml-Table_1-Isoform
Genes (8): AQP9 AQP8 AQP11 AQP7 AQP10 AQP3 AQP1 AQP4
